Paper: PMC9120463
Gene lists read by software from the paper's tables and supplementary files (Rummagene). Names were converted to human gene symbols, whatever the organism studied; row order is not kept.

Column: 41598_2022_Article_12457.nxml--Copy_number_alteration
Caption: A total of 1,**5**  Classification of detected variants by gene and cancer impactPos-posCNTN3TMEM44ANK2SERAC1DAGLBTNCMACF1BATF3NVLFBXW4FANK1KCTD4SHFCAVIN1; ATP6V0A1HIF3ALOC101927050; LOC654342ZBTB20-AS1KMT2CPos-negSNIP1ATP2A1TBC1D10BEVPLPANK1PRKCARUNX2; SUPT3H
Genes (87): ACKR3, ACSL3, ACVR2A, AFF3, ALK, ARHGAP26, ARHGEF28, AXIN2, BARD1, CAMTA1, CANT1, CCT6B, CD74, CDC42, CDC73, CENPA, CHN1, COL1A1, CPS1, CREB1, CSF1R, CSF3R, CUL3, CXCR4, DCTN1, DDR2, DROSHA, DTX1, EBF1, EPAS1, ERBB4, ETAA1, FANCL, FH, FUBP1, GABRA6, GNA13, GTSE1, HDAC4, HLF, HOXD11, HOXD13, IGF1, IKZF2, INHA, INPP4A, IRS1, JAK1, JUN, KSR2, LIFR, LRP1B, MAP2K4, MAP3K1, MDM4, MEF2C, MN1, MPL, MSI2, MYCN, NCOR2, NEGR1, NFE2L2, NUF2, PAX3, PAX7, PBX1, PDGFRB, PGBD5, PIK3C2B, PIK3R1, PMS1, PPP1CB, PRDM16, RBM15, RICTOR, RRAGC, SDHB, SOS1, STAT1, STAT4, STK40, TBX3, TET3, TPR, VTCN1, YPEL5

Column: 41598_2022_Article_12457.nxml--Genes
Genes (21): ANK2, ATP2A1, BATF3, CNTN3, DAGLB, EVPL, FANK1, FBXW4, HIF3A, KCTD4, KMT2C, MACF1, NVL, PANK1, PRKCA, SERAC1, SHF, SNIP1, TBC1D10B, TMEM44, TNC
